Paper: PMC9616830 (part 3 of 10)
Source: Rummagene, which extracts columns of genes from supplementary tables. Genes are given as human symbols even where the study used another organism, and not in the table's order.

Column: 42003_2022_4093_MOESM3_ESM.csv--Zhang2019_Retinoid_acid_signaling-responsive_fetal_germ_cell
Caption: efforts, we performed DE analysis on the eight public scRNA-seq datasets presented in Table **1**  Supplementary Data 1
Genes (218): A1BG AAMDC ABHD14A ACTN2 ADA AFF3 AGBL5 AKAP11 ANHX ANP32B ARL6IP4 ASB9 ATOX1 ATP6V1D B2M B3GALNT1 BID BLOC1S1 BLVRA CALCOCO2 CASP7 CCDC74B CCND1 CCNO CD24 CD74 CDK2AP1 CDKN2D CDKN3 CFAP221 CFAP53 CFAP97 CFI CHMP2A CMTM7 CNP COTL1 COX7A1 CPE CRABP2 CST3 CST6 CTRL CYP26A1 DAZL DCTN3 DCTN4 DDX24 DERL3 DGUOK DKC1 DLK1 DNAJC4 DNM1L DNMT1 DOCK8 DPCD DTD1 DUSP9 ECI2 ELOVL2 EPB41L5 ESX1 EZHIP FAM114A1 FAM133A FAM216A FAM76A FBN2 FBXO15 FBXO9 FBXW4 FDFT1 FST GALK1 GLIPR1L2 GLRX2 GNS GPATCH11 GPX4 H2AC25 HAGH HBQ1 HINT2 HMGB1 HMGN2 HOXA3 HOXA5 HOXB5 HOXB7 HTATSF1 IDH3A IKZF5 IL17RD JAK1 KBTBD13 KDM1B KLC1 KLHDC9 KLHL35 KRCC1 LBR LEF1 LTBP3 LUZP4 LY6G5C MAP1LC3B MAP3K11 MAP7D3 MCRS1 MDK MEIS1 MEIS2 MGMT MICA MMAB MPP1 MPST MXD4 MYG1 MYO1F NDUFV3 NEXN NGRN NICOL1 NME5 NMT2 NMU NNAT NOL12 NPY NT5DC2 NUDT8 OBSL1 PABPC4 PAM PAX6 PBK PCDH11X PDCL2 PDE6B PDS5B PDSS2 PEA15 PELI2 PEMT PER3 PIGT PMM1 PPID PRADC1 PRDX5 PRTG PRXL2A PSME1 PTOV1 PTPRU RAB40B RARG RBP1 RBP4 REC8 REEP1 RFX5 RFX6 RNMT RPGRIP1 RRAGD SAP25 SCCPDH SCML2 SCN11A SDF2L1 SEL1L SEMA4F SERPINE2 SESN3 SIGIRR SIGMAR1 SIX1 SKAP2 SLC12A2 SLC20A1 SLC25A1 SLC25A14 SMC1B SPATS2L SPOCK3 SPTBN2 STK24 STRA8 SULT2B1 SYTL1 TCEAL4 TCF7L2 TLL2 TMEM52 TMEM97 TMEM98 TMSB15A TOP1MT TRMT10A TSPYL2 TSTD1 TTC21B TUBA3D TUBB2B TXLNB UBE2T UBL5 UROS USP11 VAMP5 VPS13C WASF3 WIPF3 YPEL1 ZGLP1

Column: 42003_2022_4093_MOESM3_ESM.csv--Zhang2019_Meiotic_prophase_fetal_germ_cell
Caption: efforts, we performed DE analysis on the eight public scRNA-seq datasets presented in Table **1**  Supplementary Data 1
Genes (1033): AAGAB AASS ABCA5 ABCC9 ABHD5 ACBD3 ACER3 ACSS2 ACTR3 ACVR2A ADAD1 ADAD2 ADARB1 ADD1 ADGRG6 ADGRL2 ADNP2 ADSS1 ADSS2 AFTPH AGBL4 AGO3 AGPS AJUBA AK1 AK3 AK7 AK9 ALDH1A2 ALDH3A2 ALG13 ANKIB1 ANKRD12 ANKRD28 ANKRD31 ANKRD36 ANKRD42 ANKRD50 ANKRD62 ANKRD7 AP1S2 APIP ARFGAP3 ARFRP1 ARHGAP20 ARHGAP21 ARHGAP5 ARHGAP9 ARID2 ARID4B ARIH2 ARL1 ARL4A ARL6 ARMC8 ARPC5 ART3 ARV1 ASAP1 ASF1B ASH1L ASZ1 ATAD2B ATF1 ATF7IP2 ATL1 ATOSA ATP11B ATP6AP1 ATPAF2 AURKC B2M B3GALNT2 BAZ1A BBIP1 BBS10 BBS4 BBS7 BCAP29 BCAP31 BEND2 BMP2K BMPR2 BNC1 BOC BOLL BRD1 BRD10 BRD2 BRD8 BRME1 BRWD1 BTAF1 BTBD10 BTBD18 BTG3 BUB1 C10orf88 C11orf24 C11orf65 C14orf39 C16orf95 C17orf75 C18orf63 C19orf38 C1D C1orf105 C1orf146 C22orf23 C5 C5orf47 C5orf58 C9orf43 CALR3 CAMSAP1 CAND1 CARF CCDC112 CCDC121 CCDC122 CCDC136 CCDC15 CCDC150 CCDC152 CCDC158 CCDC172 CCDC18 CCDC181 CCDC186 CCDC28A CCDC42 CCDC66 CCDC7 CCDC73 CCDC82 CCDC83 CCDC88A CCDC92 CCDC93 CCNB1IP1 CCNB3 CCNE2 CCNJ CCSER2 CCT6B CD46 CD55 CD58 CDC42SE1 CDC42SE2 CDC45 CDIP1 CDK12 CDK13 CDKL2 CDKL3 CDKN2C CENPP CENPU CEP120 CEP250 CEP350 CEP63 CEP83 CETN3 CFAP210 CFAP276 CFAP36 CFAP70 CFL2 CHAF1A CHCT1 CHD9 CHIC2 CHMP2B CIAPIN1 CIPC CISD2 CKAP5 CKLF CLGN CLIP4 CLNS1A CLTCL1 CNKSR2 CNTD1 CNTLN CNTRL COA5 COG4 COG6 COLEC11 COX8C COXFA4L3 CPSF3 CREBRF CRY1 CRYBG3 CSAD CSMD3 CSPP1 CSTF3 CT47B1 CTCFL CTNNB1 CTSF CUL3 CUL4B CUTC CXorf58 CYP11A1 CYP19A1 CYSTM1 DAZL DCAF10 DCAF4L1 DCK DDAH1 DDHD2 DDX4 DECR1 DECR2 DENND1B DENND5B DEPDC1 DGAT2 DGKE DHX29 DHX40 DIP2A DLX5 DLX6 DMC1 DMRTB1 DMRTC2 DMXL1 DMXL2 DNAAF8 DNAAF9 DNAH12 DNAH14 DNAH7 DNAJA4 DNAJB11 DNAJB9 DNAJC1 DNAJC10 DNAJC21 DNAJC27 DNAL1 DNALI1 DPEP3 DR1 DRC8 DRC9 DRG2 DSEL DUS1L DUT DYDC1 DYDC2 DYNLT2B DZIP1 DZIP3 EAF2 EBAG9 EFCAB13 EFCAB5 EFCAB7 EID3 EIF1B ELOVL1 EMC2 ENKD1 EP400 EPM2AIP1 EPS15 ERCC3 ERCC4 ERGIC3 ESCO2 EVI5 EYA3 EZH2 FAM107B FAM114A2 FAM117A FAM135A FAM169A FAM204A FAM217B FAM228A FAM228B FAM229B FAM50B FAM9B FAM9C FANCI FANCL FAR1 FARP2 FBRS FBXL20 FBXL3 FBXL5 FBXO11 FBXO15 FBXO25 FBXO3 FBXO38 FBXO4 FBXO43 FBXO47 FBXW7 FCHO2 FEZ1 FH FHIP1A FKBP2 FKBP6 FLYWCH2 FMR1 FNIP1 FOXK1 FRA10AC1 FSD1L FSIP2 FTCD FXR2 FZD3 GABPB2 GABRB2 GALNS GARNL3 GATM GIGYF2 GINS2 GIT2 GKAP1 GLCCI1 GLCE GLE1 GLIPR1L2 GLRX3 GNAS GNPDA2 GOLGA1 GOLGA7 GPAA1 GPAT2 GPBP1 GPHRA GPHRB GPR137C GPRASP3 GSAP GSKIP GTF2H1 GTF3C3 H1-4 H2AC1 H2BC1 H4C3 HCFC2 HDAC2 HDAC6 HECTD2 HERC1 HERC2 HERC5 HESX1 HFM1 HIGD1A HINFP HINT3 HIPK1 HIRIP3 HLA-B HLTF HMOX2 HOOK1 HORMAD1 HORMAD2 HOXC9 HOXD1 HOXD8 HPRT1 HSF2 HSF2BP HSPA14 HSPA2 HSPA4L HYCC1 HYDIN HYLS1 IARS1 ID2 IFIH1 IFIT5 IFT122 IFT25 IFT38 IFT54 IFT56 IFT57 IFT81 IFT88 IHO1 IL13RA1 IL13RA2 ILKAP IMPACT INCA1 INTS6 IQCB1 IQUB IST1 ITCH ITGAV ITGB3BP ITPRID2 ITSN2 JADE3 JAK2 JMJD1C JOSD2 KASH5 KCNA3 KCTD19 KDM2A KDM4D KDM5B KDM6A KHDC1 KIAA0753 KIAA1586 KIF18A KIF1A KIF20B KIF21A KIF5B KIFAP3 KLF10 KLHDC1 KLHL20 KLHL5 KLHL8 KMT2E KRABD1 KRCC1 KRIT1 L3MBTL1 LACC1 LAMTOR3 LATS1 LCA5L LCMT2 LCOR LCORL LDHC LEAP2 LHX8 LIMK2 LIN7B LMLN LPGAT1 LRCH2 LRP11 LRPAP1 LRRC27 LRRC34 LRRC36 LRRC40 LRRC41 LRRC49 LRRFIP2 LRRIQ3 LRSAM1 LSS LUZP1 LYPD4 LYRM1 LYRM9 LYST LZIC LZTFL1 M1AP MACF1 MACROH2A1 MAD2L1 MAEL MAGEB3 MAP10 MAP3K2 MAP7 MAPDA MAPK10 MARK1 MARK3 MATCAP2 MBD1 MBIP MBOAT2 MBTPS2 MCMDC2 ME2 MED13 MED13L MED14 MED31 MED7 MEF2A MEI1 MEIKIN MEIOB MERTK METAP2 METTL14 MEX3C MFN1 MFN2 MGA MLF1 MLLT10 MMS22L MNS1 MORC1 MORC2 MORN2 MOV10L1 MPP2 MSH4 MSL1 MSL3 MTDH MTMR12 MTMR6 MTRES1 MTX2 MXD1 MXI1 MYCBPAP MYDGF MYEF2 MYO3A N4BP2L2 NAA20 NAA35 NBPF10 NBPF8 NCAPH NCOA5 NDFIP2 NDUFB6 NECAB1 NEK4 NEK9 NF1 NFAT5 NFS1 NGLY1 NHLRC3 NIPBL NKAP NKIRAS1 NKTR NOL8 NOTCH2 NPC2 NR2F1 NR3C1 NRIP3 NSRP1 NSUN7 NT5DC2 NUDT21 NUF2 NUFIP2 NUP210 NUP210L NUP214 OFD1 ORC4 ORMDL1 OSBPL11 OSBPL8 OTUD6A OTULIN OXCT1 OXR1 P4HA2 PAGE2 PAGE2B PAGE5 PAIP1 PAK1 PAPOLG PARD6B PARP6 PATE2 PAWR PAX6 PAX9 PAXBP1 PBX3 PCF11 PCID2 PCM1 PDCD4 PDE6D PDHA1 PDIK1L PDPK1 PEG3 PEX3 PFN2 PFN4 PGR PGRMC1 PHF21A PHF7 PHF8 PHIP PHKB PHLDB1 PHLPP1 PHLPP2 PHOSPHO2 PHTF1 PHYHIPL PI4KA PIGH PIGK PIGP PIH1D2 PIK3C2A PIK3R3 PIP5K1A PITX2 PJA2 PLEKHA3 PLEKHF2 PLK2 PLS1 PNPLA4 PNRC1 POLI POLK POLN POMC POMT1 PON3 POT1 PPIL6 PPM1F PPME1 PPP1R12B PPP1R13B PPP1R16A PPP1R2 PPP1R36 PPP2R3C PPP4R4 PRAME PRDM9 PRIM1 PRKACB PRPF18 PRPF39 PRPF40A PRSS21 PRSS50 PSMA8 PSMD10 PTBP2 PTK2 PTPDC1 PTPMT1 PTPN13 PTPN4 PXT1 PYCR2 RAB28 RAB3IP RAB41 RAB5B RABGAP1 RABL2A RAD17 RAD21L1 RAD51AP2 RAD51C RAD9B RAE1 RALGPS2 RANBP17 RANBP6 RASA1 RASA2 RAVER2 RB1 RBBP8 RBL2 RBM15 RBM27 RBM41 RBM44 RBM46 RBM4B RBP4 RC3H1 RCN2 REC114 REDIC1 REL RGS22 RHOXF1 RIBC2 RIC8A RICTOR RNASEH2B RNF103 RNF138 RNF157 RNF167 RNF182 RNF19A RNF19B RNF212 RNF212B RNF32 RNF6 RNFT1 ROCK2 RP2 RPA4 RPS6KA3 RPS6KA6 RRAGB RSRP1 RTCA RTN4 RUNDC3B RWDD2B S100PBP SAMD15 SAP30 SATB1 SCAF4 SCCPDH SCEL SCML1 SCML2 SCRN3 SEC11A SEC22C SEC24A SEC24B SENP1 SENP6 SENP7 SESN1 SETD2 SETD9 SH3GL1 SH3GLB1 SH3RF1 SHCBP1L SHOC1 SIMC1 SKAP1 SKIDA1 SLC25A14 SLC25A31 SLC25A4 SLC26A7 SLC35F5 SLC35G2 SLC38A2 SLC39A6 SLC4A1AP SLC9A6 SLC9B1 SLCO6A1 SLMAP SMAD4 SMC1B SMC3 SMDT1 SMG1 SMIM14 SNAP91 SNAPC1 SNTB2 SNX13 SNX16 SNX9 SOCS7 SOHLH1 SORT1 SOS2 SOX30 SPA17 SPAG16 SPAG6 SPATA22 SPCS1 SPDL1 SPDYA SPESP1 SPINT2 SPO11 SPOPL SRP9 SRR STARD6 STAU1 STK17B STK31 STRADB STRIP2 STT3A STX16 STX18 SUCO SUGP2 SWT1 SYCE1 SYCE2 SYCE3 SYCP1 SYCP2 SYCP3 SYDE2 SYNGR4 SYNJ1 SYPL1 TACC1 TAF12 TAF4B TANK TAOK1 TAPT1 TASOR TASOR2 TBC1D15 TBC1D19 TBC1D28 TBCCD1 TBP TBR1 TC2N TCEAL1 TCEAL3 TCEANC2 TCF12 TCP11 TCTN1 TDRD5 TDRD6 TDRD9 TERF1 TERF2IP TEX101 TEX11 TEX12 TEX14 TEX15 TEX19 TEX264 TEX30 THAP10 THAP2 THAP7 TIGD6 TIPARP TIPE3 TM2D1 TM2D3 TMCO1 TMED2 TMEM107 TMEM108 TMEM116 TMEM17 TMEM175 TMEM263 TMEM42 TMEM64 TMEM70 TMEM80 TMEM98 TMF1 TMX4 TOPAZ1 TP53TG3D TPTE TRAF3 TRAFD1 TRAPPC6B TRAPPC8 TRIM23 TRIM4 TRIM44 TRIM54 TRIP12 TRIP13 TRMT1L TRMU TSC22D2 TSPYL2 TSPYL5 TSPYL6 TUBA3C TUBA3D TUBA3E TUBE1 TUBGCP3 TXLNA UAP1 UBA6 UBE2B UBE2D4 UBE2E3 UBE2F UBE2Q1 UBE2W UBE3A UBLCP1 UCHL5 UFL1 UIMC1 ULK2 UNC119B UNC50 UPB1 URGCP URI1 USP20 USP37 USP40 USP42 USP47 USP6 USP9X UVSSA VAPA VCX VCX2 VCX3A VCX3B VEZF1 VPS13A VPS13C VPS26A VPS29 VPS35 VPS37A VPS45 VRK1 WARS1 WASF1 WDR11 WDR3 WDR31 WDR37 WDR47 WDSUB1 WNK1 XK XKR9 YBEY YEATS4 YJEFN3 YTHDC2 YTHDF2 YY2 ZBED11 ZBTB11 ZBTB18 ZBTB35 ZC3H11A ZCCHC17 ZCCHC7 ZCCHC9 ZCWPW1 ZCWPW2 ZDHHC13 ZDHHC17 ZDHHC4 ZER1 ZFAND5 ZFC3H1 ZFP91 ZFR ZFYVE16 ZHX1 ZIC4 ZKSCAN2 ZMAT1 ZMYM2 ZMYM5 ZNF136 ZNF185 ZNF280B ZNF280C ZNF318 ZNF346 ZNF398 ZNF410 ZNF43 ZNF433 ZNF441 ZNF445 ZNF473 ZNF541 ZNF563 ZNF595 ZNF606 ZNF620 ZNF622 ZNF652 ZNF655 ZNF664 ZNF681 ZNF711 ZNF76 ZNF800 ZNF92 ZPBP ZPBP2 ZRANB2 ZWINT

Column: 42003_2022_4093_MOESM3_ESM.csv--Zhang2019_Oogenesis_phase_fetal_germ_cell
Caption: efforts, we performed DE analysis on the eight public scRNA-seq datasets presented in Table **1**  Supplementary Data 1
Genes (842): AAK1 ABCB4 ABCC1 ABCC4 ABCD3 ABHD12B ABHD2 ABLIM1 ABLIM2 ABTB3 ACAT1 ACE2 ACO1 ACOT2 ACOT4 ACTL8 ACYP2 ADA ADAD1 ADAMTS17 ADARB2 ADCY5 ADCY9 ADGRG6 ADI1 ADSS2 AFF1 AFG2A AGGF1 AGO2 AGTRAP AK1 AKR1B1 AKT3 ALDH1A2 ALDH5A1 ALKBH2 AMBP AMOT ANK3 ANKRD45 ANKRD46 ANKS4B ANO10 ANXA11 ANXA7 APBA1 ARAP2 ARFIP2 ARG2 ARHGAP10 ARHGAP15 ARHGAP18 ARHGEF33 ARID4A ARL6IP4 ARMC1 ARMC2 ARMC8 ASGR2 ASPH ATAD3C ATG7 ATP2C2 ATP6V1C1 ATP9A ATXN7 AURKC AVEN B3GALNT1 B3GNT2 B3GNT4 B4GALT6 BAALC BAIAP2 BAIAP2L1 BAZ1A BBS9 BCAS1 BCAS2 BCO1 BEND7 BIN3 BLOC1S6 BLTP3B BMP2K BMPR1A BOK BPGM BRDT BRI3 BRMS1 BTG4 C12orf76 C19orf38 C1S C1orf56 C20orf96 C3orf70 C5 C6orf52 CA12 CABLES1 CABYR CACNA1D CACNA2D1 CADM1 CADPS2 CALB2 CALN1 CAND2 CAPN12 CAPRIN2 CAPZA2 CAST CATSPERD CATSPERQ CBFA2T3 CBR1 CBY2 CCBE1 CCDC110 CCDC42 CCDC50 CCDC6 CCDC85C CCDC88C CCM2L CCNH CCNI CCNI2 CCNP CCZ1 CD36 CD59 CD82 CDC42 CDH1 CDH17 CDIP1 CDKN1B CELF2 CELSR1 CFAP58 CFAP96 CFD CFL2 CHD7 CHN2 CHORDC1 CHRNA3 CHRNA7 CHRNE CKAP4 CLEC16A CLEC4C CLIP4 CLMB CLOCK CLUH CMC4 CMPK1 CNN3 CNOT11 CNRIP1 CNTN4 CNTNAP2 COBLL1 COCH COG5 COL6A6 COLEC11 COMMD2 COMMD7 COX4I2 COX7A2L COX8C COXFA4L3 CPNE4 CPT1C CRBN CRISPLD1 CRISPLD2 CRPPA CRYZ CSF1R CSGALNACT1 CSNK2B CSRP2 CTRB2 CTSB CTSF CTSH CTSW CUL4B CUL5 CUX1 CUX2 CYFIP2 CYSTM1 CYTH3 DAAM1 DCDC2 DCT DDX59 DEDD DEGS2 DENND11 DENND5B DGKB DHX58 DIAPH3 DIP2C DISC1 DNAH10 DNAH11 DNAH12 DNAH17 DNAH3 DNAH7 DNAH9 DNAJB13 DNAJC10 DPP6 DPPA3 DUSP22 DUSP23 DYSF EAF1 ECHDC1 EEF2K EFCAB10 EHMT2 EI24 EIF4ENIF1 ELAVL2 ELL2 ELOF1 ELOVL4 EMB EMILIN2 EML6 ENAH ENTPD4 ENTREP2 EPB41L3 EPHX1 EPN1 EPS8 EPSTI1 ERBB4 ERICH5 ESR2 ESRP1 ESYT3 ETFA EXOC3 EYA2 EZR F2 FA2H FAM13A FAM149A FAM178B FAM184B FAM220A FAM227A FAM227B FAM228A FAM53B FANK1 FAR2 FARP1 FAT2 FBLN2 FBLN7 FBXL2 FBXO16 FBXO32 FBXW12 FDXR FGF9 FGFR1OP2 FHOD3 FIGLA FKBP2 FLYWCH1 FMN1 FN1 FOLR1 FOXO3 FOXR1 FRMD3 FSD2 FSTL4 FSTL5 FTCD FUCA2 G3BP2 GABARAPL2 GABBR2 GAD1 GADD45A GAL GALNS GALNT13 GALNT18 GARIN5A GCNT3 GDAP1 GDF9 GGT6 GIPC2 GLB1L2 GLIPR1 GLO1 GLRX GLUL GNAS GNB4 GNG12 GNG2 GNG4 GNG5 GNPDA2 GNPNAT1 GOLIM4 GPLD1 GPX1 GPX3 GRIK2 GSAP GSE1 GSTK1 GSTM3 GYG1 H1-0 HABP2 HAP1 HAPLN3 HDC HERC6 HERPUD1 HEY2 HHLA2 HID1 HIP1R HIPK4 HNRNPA1L2 HOMER2 HOOK1 HOXB13 HOXC9 HOXD1 HPS4 HSF5 HSPA2 IAH1 ID2 IFI27L1 IGF2BP3 IMPDH1 ING3 INPP4B INSC INSIG1 IQSEC1 IQUB IRF2BPL IRF6 ITGA4 ITGA9 ITGB5 ITGBL1 ITIH2 ITPR1 JAG1 JARID2 JAZF1 JPH2 KALRN KCNB1 KCNH8 KCNK9 KDF1 KDM1B KDM4B KIAA0930 KIAA1549L KIF13B KLC3 KLF5 KLHL7 KMT2E KPNA7 KRABD1 KRT19 L3MBTL3 LAD1 LAMA2 LCMT1 LDHAL6A LGALS3 LGALS4 LHB LHX8 LIMS2 LMO3 LMO7 LMOD3 LONP1 LOXHD1 LOXL2 LRRC17 LRRC40 LRRK1 LRWD1 LSM10 LSM11 LTBP3 LYPD1 MAD1L1 MAEL MAL2 MAN1A1 MAP1B MAP1LC3A MAP3K7CL MAP7 MAPK13 MAPK8 MAPT MARVELD3 MAST4 MAT2B MAX MB21D2 MBIP MCTP1 MCTP2 MDGA2 MED16 MED8 MEGF11 MESP1 MFAP3L MFN1 MGAT4A MGAT4C MGRN1 MICAL2 MICALL2 MIER1 MINAR1 MINK1 MISO1 MKKS MKNK2 MLLT3 MMGT1 MOK MOV10 MPP2 MPP7 MRO MTERF2 MTUS1 MUC20 MVP MYCBP2 MYH15 MYO1E MYO3B MYO5B MYO7B MYOF NAALAD2 NAPA NAV2 NCK2 NCOA7 NDE1 NDRG4 NECAB2 NEDD4L NEK1 NFATC1 NFKB2 NFKBIA NGB NID2 NIN NIPSNAP3A NKIRAS1 NLRP11 NLRP14 NLRP2 NLRP4 NLRP5 NLRP7 NOAZFP NOBOX NOL12 NOL4L NOSTRIN NPL NPM2 NR1D2 NR2E1 NR2E3 NR3C2 NRG4 NRXN1 NRXN3 NSG1 NSUN5 NTN1 NUDT14 NUMB ODF2L OFD1 OOSP2 ORAI2 OSBPL10 OSBPL8 OSTF1 P2RX4 P2RX7 PADI6 PAIP1 PALLD PAOX PCCB PCDH15 PCGF3 PCGF5 PCMT1 PDCD5 PDE4D PDE8B PDGFRL PDHA1 PDLIM3 PDPK1 PDZD2 PECAM1 PER3 PFKP PFN2 PGPEP1L PHACTR3 PHEX PHF21B PHYKPL PINX1 PITRM1 PKD1L3 PKP4 PLAAT3 PLD6 PLEK2 PLEKHM2 PLS1 PNLDC1 POFUT2 POLE4 POLR2E POLR2J POLR3G POMZP3 PON1 PON2 POPDC3 POR PPIC PPM1F PPP1R3C PPP3CA PPY PRADC1 PRICKLE1 PRKAR2A PRKD2 PRR23E PSD3 PSEN2 PSMG4 PSTPIP1 PTPMT1 PTPN21 PTPRK PXK QKI RAB11FIP2 RAB27A RAB40B RAB4A RAD54L2 RADIL RALB RALY RARRES2 RASGRF1 RASGRF2 RASGRP1 RASL10A RBFOX1 RBM33 RBM46 RBMS2 RBMX2 RBPMS2 RCAN3 RCN3 RDH10 RELN REXO2 RFTN1 RGS2 RIIAD1 RNF111 RNF144B RNF167 RNF168 RNF20 RNF38 ROPN1L RPA1 RRAGB RRAS2 RUFY1 RUFY3 RUNX1T1 RYR3 SAMD12 SAMD4A SARDH SASS6 SATB1 SBF1 SCARB1 SCCPDH SDHAF3 SEMA3E SERINC2 SERPINF1 SETDB2 SETX SGK1 SGMS2 SH2D4A SH3GL2 SH3GL3 SH3KBP1 SHARPIN SHD SHTN1 SIGLEC10 SIL1 SKP2 SLC10A4 SLC12A7 SLC25A26 SLC29A4 SLC2A8 SLC30A3 SLC35G1 SLC37A1 SLC38A8 SLC39A4 SLC6A20 SLC7A11 SLC7A9 SLC8A1 SLCO1B3 SLCO3A1 SLCO4A1 SLK SMAP1 SMARCA2 SMDT1 SMIM15 SMKR1 SMPD3 SMS SMYD2 SNX11 SNX14 SNX30 SOHLH1 SPATA6L SPIN3 SPINK2 SPOCK3 SPTAN1 SPTBN5 SQLE SQSTM1 SSR4 STAG3 STAT1 STAU1 STK17B STK31 STK39 STRC STX8 SUDS3 SVEP1 SVIP SYCP2L SYTL3 TAF5L TAFA1 TATDN2 TAX1BP1 TBC1D17 TBCD TBL1XR1 TBPL2 TBX3 TBX5 TCF4 TCTA TDRD1 TDRD6 TDRD9 TEKT5 TESC TET3 TGFA TGFBR3 TGM7 THBS4 THRB THRSP THSD7A THTPA TLCD4 TLE2 TLE6 TM7SF3 TMC3 TMEM106C TMEM108 TMEM120B TMEM163 TMEM178A TMEM200A TMEM230 TMEM232 TMEM243 TMEM25 TMEM255B TMEM64 TOB1 TP53INP1 TP63 TPO TRAF2 TRAF5 TRAK1 TRAPPC1 TRAPPC10 TRIM50 TRIM6 TRIM77 TRIP12 TRMT44 TRPM5 TSC2 TSC22D1 TSPYL5 TSTD1 TTC32 TTC39A TUBA4A TUBA4B TUBB8 TXN2 TXNDC16 UBA5 UBE2D3 UBE2E1 UBE2E2 UBE2Q2 UBXN11 UGGT2 UHRF1 ULK4 UNC13C UNC5C UNKL UPB1 UPK3B USP18 USP2 USP30 USP53 VAMP2 VAV3 VEPH1 VGLL4 VLDLR VPS13B VPS4B WDFY1 WDR76 WDSUB1 WEE2 WFDC2 WFS1 WIPF2 WLS WWOX YBX2 YPEL5 YWHAH ZAR1 ZBTB18 ZBTB33 ZC2HC1B ZC3H18 ZDHHC4 ZFAND2A ZFAND3 ZFHX3 ZFP64 ZFR2 ZHX3 ZIM2 ZNF106 ZNF155 ZNF215 ZNF24 ZNF281 ZNF503 ZNF57 ZNF883 ZP2 ZP3 ZSCAN26

Column: 42003_2022_4093_MOESM3_ESM.csv--Zhang2019_Migration_phase_fetal_germ_cell
Caption: efforts, we performed DE analysis on the eight public scRNA-seq datasets presented in Table **1**  Supplementary Data 1
Genes (159): ABHD12B ABRACL ACTC1 ACTG2 ACTR1A ADAMTS5 ADTRP ALDOC ANXA3 APRT ARL4D ARMCX3 ASPA ATP6V1F BEX2 BEX4 BOLA3 BZW2 CA2 CARHSP1 CCDC152 CD38 CEBPZ CHMP4A CHST2 CLEC4D CNN2 COL1A2 COX7A2 COX7B COX8A CPNE8 CRIP1 CTSC CXCL14 CYSTM1 DBI DPM3 DPPA3 EEF1D EID1 EIF3I ETFB FABP5 FHL2 FKBP11 FKBP14 FUOM GABRA3 GGCT GLIPR2 GLO1 GNPDA1 GSTP1 H2AZ1 HADH HBE1 HBZ HIGD1A HMGB3 HMGN3 HSD17B10 IFITM1 IFITM3 IGSF1 LAMA4 LDHA LGALS1 MCM10 METTL16 MGST1 MGST3 MICOS13 MPV17L MRPL34 MRPS21 MYL6 MYL9 NDUFA11 NDUFA3 NDUFA7 NDUFB11 NDUFB3 NDUFS5 NICN1 NLRP9 NOP10 NQO1 NTRK3 NUSAP1 NVL OLFML3 PDLIM7 PDPN PIN4 PLAC8 PLGRKT PLOD1 PLTP POLR2L POU5F1 PPIH PPM1N PRDM14 PRR13 PSMB3 PSMB6 PSMC3 PTN PYCARD RBM8A RNF181 RPA3 RPL7 RPS14 RPS27L S100A13 SAT1 SDCBP SERPINB6 SERPINB9 SKA2 SLIRP SNRPB SNRPD2 SNRPE SOAT2 SOSTDC1 SPATA6 SPTSSA ST6GAL1 ST6GALNAC3 SUCLA2 SUGCT TCEAL8 TCL1A TIMM10 TMEM144 TMEM205 TMSB10 TMSB4X TOMM7 TP53I3 TPD52L1 TPM2 TPM4 TUBB3 TXN UQCRH VAMP8 WDHD1 ZC3HAV1 ZFP42 ZNF138 ZNF486 ZNF593 ZNF729 ZNG1A ZNRD2

Column: 42003_2022_4093_MOESM3_ESM.csv--Zhang2019_Gonadal_mitotic_phase_fetal_germ_cell
Caption: efforts, we performed DE analysis on the eight public scRNA-seq datasets presented in Table **1**  Supplementary Data 1
Genes (291): A4GALT AARS2 ABCB8 ABHD14B ACADS ACE ACP5 ADD2 AEN AKAP1 ALDH4A1 ALPL ALX4 ANXA6 APOC1 APOE AQP3 ARHGAP1 ARL6IP1 ARPC1B ARRB1 ATG2A ATOSB ATP2A3 ATP6AP2 ATP6V1B1 BAX BEND3 BFAR BOLA3 BPHL BSPRY CABYR CALR CATSPERG CCND2 CCPG1 CD53 CD63 CD81 CD9 CDC42EP1 CDC42EP4 CDCA7 CDT1 CDX1 CENPA CFLAR CHEK1 CHP1 CLDN6 CNPY2 CNPY3 COL22A1 COL4A1 COL4A2 CTSA CTSL CYP2S1 DCAF4 DDIT4 DHTKD1 DHX33 DLG3 DMD DNMBP DPH7 DPPA3 DPPA4 DPPA5 EEF1A1 EFEMP1 EIF3K ELOVL6 EMC7 ENC1 ERBB3 ESAM ESRP1 ETV4 EXOSC5 F2R FABP3 FAM124B FAM162B FBLIM1 FBLN1 FBLN5 FDXR FHOD1 FLNA FLVCR2 FNDC5 FRAT2 FUCA1 FXYD6 GABARAPL1 GDPD2 GIP GLDC GLIPR2 GMPPB GPHA2 GPRC5C GPX2 HDAC8 HDDC3 HILPDA HINT1 HMGN4 HNRNPA1 HSPA5 IFT172 IL12B ILK IRGQ ITM2C JUP KHDC3L KIAA2013 KIT KLRG2 LIN28A LMBR1L LOXL2 LY6E MANSC1 MAVS MBP MCL1 MDM2 MEIOB MGST3 MKRN1 MLEC MMP2 MRPL15 MRS2 MSH2 MSH6 MT1X MTHFD1 MUS81 MVB12A MVP MYBL2 MYCN MYO1C NAGA NANOG NANOS3 NDUFAB1 NEU1 NFE2L3 NLRP9 NPC2 NPFF NRK NSMAF NT5C2 OGFOD3 OXA1L PABIR3 PCED1B PCYOX1 PDPN PEBP1 PEG10 PHLDA3 PIM2 PIP5K1B PKD1L2 PLAU PLBD1 PLOD1 PLXNA2 PNMT PNP PODXL POGLUT1 POLR3K POU5F1 PPM1N PPP1R14C PPP1R3B PRELP PRSS23 PSME2 PSORS1C2 PYY QPRT RAB11FIP1 RAB15 RAB29 RAB3B RASD1 RASSF2 RCC2 RMND1 RNPEP RPL10 RPL10A RPL11 RPL13A RPL22 RPL23 RPL26 RPL27A RPL36A RPL41 RPL7 RPS13 RPS15A RPS2 RPS26 RPS29 RPS3 RPS4X RPS8 RPUSD3 RRM2 SCGB3A2 SF3B3 SFRP2 SH3PXD2A SHD SHPK SLC25A11 SLC25A16 SLC35A2 SLC38A7 SLC3A2 SLC43A1 SLC47A1 SLC66A3 SLC7A8 SNAP23 SNRNP25 SNRPB SOCS4 SOX13 SOX15 ST6GALNAC1 STARD8 STOM STRA6 SUMF1 SUSD2 SUSD3 SYT2 TAF11 TAGLN3 TCL1B TCP11L1 TEAD2 TET1 TFAP2C TFCP2L1 THY1 TIMP4 TJP3 TMED9 TMEM160 TMEM33 TMSB4X TOR3A TPP1 TRAF4 TRAM2 TRANK1 TRAPPC5 TRIAP1 TRIM24 TUBA1C TUBB TUBB3 TUFT1 TXNDC12 UPP1 VKORC1 VRTN VSIG10 WDR1 WNT2B XBP1 ZFP42 ZNF490 ZNF589 ZNF682 ZNF716 ZNF791

Column: 42003_2022_4093_MOESM3_ESM.csv--Zhang2019_Mitotic_arrest_phase_fetal_germ_cell
Caption: efforts, we performed DE analysis on the eight public scRNA-seq datasets presented in Table **1**  Supplementary Data 1
Genes (947): AADAT ABCA3 ABCA5 ABCC1 ABCC9 ABCG2 ABHD10 ABLIM1 ACOT4 ACSL1 ACSS2 ACTL8 ACTMAP ACVR2A ADA ADAD1 ADAD2 ADGRG6 AFF3 AGAP3 AGBL5 AGGF1 AGMO AK9 AKT3 ALDH1A2 ALKBH5 AMPH ANGPTL4 ANKRD27 ANKRD31 ANKRD42 ANKRD50 ANO10 ANXA11 ANXA2 AP1AR AP3D1 APBA2 APPBP2 AREG AREL1 ARHGAP17 ARHGAP20 ARHGAP21 ARHGAP35 ARHGAP39 ARHGEF19 ARHGEF26 ARHGEF33 ARID3B ARL4A ARL6IP4 ARRDC3 ARRDC4 ART3 ASAP1 ASCC1 ASNS ASPH ASZ1 ATG4B ATP1B1 ATP6V0C ATP6V1C1 ATP9A AURKC B3GALNT1 B4GALT2 B4GALT3 B4GALT6 BAG6 BAIAP2 BAIAP2L1 BANK1 BAZ1A BBX BCL11A BEND4 BFSP1 BICC1 BID BIRC2 BLVRA BMPR1B BNIP3L BOK BRD1 BRD2 BTBD3 BTBD6 BZW1 C11orf65 C12orf57 C14orf39 C19orf38 C19orf84 C1orf146 C1orf50 C20orf96 C5orf47 C5orf58 C6orf62 C9orf43 CA8 CABLES1 CACFD1 CACNB4 CADM1 CAMK1D CAMK2B CAMSAP1 CAND2 CAPRIN2 CASD1 CASP7 CAST CBR1 CCDC106 CCDC112 CCDC122 CCDC172 CCDC178 CCDC186 CCDC73 CCDC82 CCDC88A CCDC88C CCDC91 CCNI CCNJL CCNO CD55 CD82 CDC16 CDC42EP3 CDK17 CDK6 CDKL3 CEP131 CEP85L CFAP221 CFAP57 CFAP68 CFAP92 CFAP97 CFL2 CHCHD6 CHD3 CHD5 CHIC2 CHMP2B CHN1 CHORDC1 CIART CIB1 CIB2 CIC CLEC4C CLGN CLK3 CLOCK CLU CMAS CMTM7 CNIH3 CNN1 CNOT6L CNTNAP2 CNTRL COBL COG6 COL9A1 COLEC11 COPS7B COTL1 COX7B2 COX8C COXFA4L3 CPA2 CPNE5 CRACD CREBBP CREBRF CRYBG3 CSMD3 CSNK1G3 CSNK2A2 CSRP2 CTCFL CTHRC1 CTNNBIP1 CTSF CTSH CXCL9 CXXC4 CYLD CYP11A1 CYP4X1 CYRIA DACH1 DBX2 DCAF12 DCAF12L1 DCAF4L1 DCAF4L2 DCTN4 DCTN6 DDHD2 DDX4 DECR1 DEDD DENND1B DENND2C DENND5A DES DGAT2 DGUOK DHX35 DLK1 DLX5 DLX6 DMRTB1 DMRTC2 DNAH12 DNAH3 DNAH7 DNAJA4 DNAJB1 DNAJB6 DNALI1 DOCK8 DPEP3 DPPA2 DSG3 DTD1 DUSP10 DUSP22 DUSP4 DUSP5 DUSP6 DUSP7 DYNC1LI1 DYRK1A DYRK4 ECHDC1 ECSIT EFHC2 EFNA1 EFNA5 EGFL7 EGR2 EID3 EIF1B EIF2B2 EIF5 ELAVL2 ELOVL4 EMB EPB41L1 EPB41L3 EPB41L4B EPB41L5 EPHX2 EPN2 EPS8 ERICH1 ERICH5 ERRFI1 ESX1 ETFA ETV6 EVI5 EYA2 FAIM2 FAM117A FAM133A FAM174A FAM178B FAM228B FAM50B FAM53B FAM9B FARP1 FBRS FBXO11 FBXO25 FBXO4 FBXO47 FBXO7 FBXW5 FBXW7 FCHO1 FCMR FGF9 FGFR1OP2 FHL1 FKBP2 FKBP6 FKBP8 FMN1 FMR1 FN1 FOXJ2 FOXP1 FOXP4 FOXR1 FRA10AC1 FSD1L FST FTCD FUCA2 GABARAPL2 GABRR1 GAGE2A GALNT2 GARRE1 GATA2 GBP2 GBP5 GFPT2 GFRA3 GIT1 GLCCI1 GLUL GMDS GMPS GNAI1 GNAL GNAS GNG12 GNG4 GNPDA2 GOLGA1 GOLGB1 GOLIM4 GPBP1 GPC4 GPR137 GPR161 GPS2 GRB10 GYG1 HAGH HCFC1R1 HDAC5 HDGF HECTD1 HENMT1 HERC1 HERC2 HES1 HEY1 HEY2 HLA-A HOXB6 HOXB7 HOXC10 HOXC9 HOXD1 HOXD8 HSF2 HSF2BP HSPA1B HSPA4L HSPB1 HSPBP1 HTATIP2 HYDIN HYLS1 ID1 ID2 ID3 IDH3A IFT25 IFT46 IFT57 IFT88 IL13RA1 ILKAP IMPACT IMPDH1 INCA1 INPP1 INTS10 INTS12 IQCB1 IQCE IQCK IRF2BP2 IRGM ISG15 ISL1 ITPRID2 JMJD1C JPH1 KANSL1 KAT6B KAT8 KCMF1 KCNAB1 KCNQ2 KCTD13 KCTD2 KDM1B KDM2A KIAA2012 KIF3A KIFAP3 KLC1 KLC4 KLF10 KLF5 KLF6 KLHL23 KLHL35 KMT2B KRABD1 KRT25 KTN1 KYNU L3MBTL3 LACC1 LANCL1 LCA5 LDHC LEF1 LHX6 LIMCH1 LIN7B LMF1 LMO7 LPGAT1 LRIF1 LRIG1 LRRC27 LRRC34 LRRC42 LRRFIP2 LRRIQ1 LSM6 LTBP1 LTBP3 LY6G5C LY6H LZIC MAB21L3 MAD1L1 MADD MAEL MAGEA11 MAGEA3 MAGEA4 MAGEA6 MAGEB1 MAGEB16 MAGEB2 MAGEB6 MAGEC1 MAGEC2 MAL2 MAN1A2 MAP2 MAP2K5 MAP2K7 MAP3K11 MAP6 MAP7D2 MAP7D3 MAPRE3 MAT2B MB21D2 MBNL1 MBOAT2 MCRS1 ME1 ME2 MED10 MED13L MED19 MED27 MEIKIN MEIS1 MFHAS1 MGAT4A MIDEAS MIER1 MKNK2 MLF1 MLH1 MLLT3 MMP11 MOK MORC1 MORC2 MORN2 MPDZ MPP1 MPP2 MPP7 MPRIP MRAS MRC1 MRGBP MRPS6 MSI1 MSL3 MTDH MTMR3 MTUS1 MTX2 MXD4 MXI1 MYCBP2 MYG1 MYH9 MYOM1 MYT1L NAA60 NAALAD2 NAB1 NANOS2 NBPF1 NBPF10 NBPF8 NBR1 NCK2 NDRG1 NDRG2 NDRG4 NDUFAF6 NEDD4L NEIL2 NELL2 NEO1 NFATC1 NFIA NFIC NFKB1 NFKBIA NGLY1 NICOL1 NINJ1 NIPA1 NKAPL NKIRAS1 NMB NMU NOC4L NOTUM NPNT NPW NR2F1 NR3C1 NR3C2 NRAP NRBF2 NRG1 NRIP1 NRXN1 NT5DC2 NT5M NUDT14 NUTM1 NXT2 OBI1 OBSL1 ODC1 OSBPL8 OSR2 OXR1 P4HA2 PABPC4 PACS2 PAGE1 PAGE2 PAGE2B PAGE5 PAK4 PALLD PAM PAQR3 PARD3 PARP15 PARP8 PASD1 PAX6 PCED1A PCOLCE2 PDCD4 PDCL3 PDK2 PDZRN3 PELI1 PELI2 PEMT PENK PER3 PGF PHC2 PHF1 PHF13 PHF21A PHF6 PHF8 PHLPP1 PI4KB PIGH PIK3C3 PIK3CG PIK3R3 PITPNA PITRM1 PIWIL2 PIWIL4 PKN1 PLD6 PLEKHA3 PLEKHA5 PLEKHO1 PLK2 PNRC1 POLE4 POLI POLR2A POLR3GL POMC PON3 POTEF PPFIA1 PPIC PPM1J PPME1 PPP1R36 PPP1R9A PPP2R5D PPP3CA PPP6R1 PRAME PRKAG2 PRKAR1B PRKD1 PRR5 PRSS36 PSMA8 PSMD14 PSTK PTBP2 PTOV1 PTPRM PVALB RAB28 RAB38 RAB41 RAD9B RAE1 RALGPS2 RALY RAMP1 RAP1GDS1 RAPGEF4 RASAL2 RASEF RASGEF1B RASL11B RBCK1 RBFOX3 RBKS RBM27 RBM44 RBM46 RBM4B RBP4 RCN2 REC114 REEP2 REV3L RFPL3 RFPL4B RFX6 RGMA RGMB RGS2 RGS7 RHOB RHOD RHOXF1 RICTOR RIT1 RNASEH2B RNF157 ROBO1 ROPN1L RPL10L RPL22L1 RRAGD RRBP1 RTKN2 RUFY3 RUNX1T1 RXRA RYK RYR2 S100A11 SAGE1 SATB1 SBNO1 SCAMP2 SCCPDH SDAD1 SDC1 SECISBP2 SEL1L SEMA3C SERPINE2 SERPINF1 SETD3 SGCG SH2D4A SH3GL2 SHC4 SHISA9 SHKBP1 SHOX2 SHQ1 SIAH2 SIGIRR SIK3 SIRPA SIX1 SKIDA1 SLC12A2 SLC25A1 SLC25A14 SLC25A31 SLC30A3 SLC35F2 SLC40A1 SLC41A3 SLCO1B3 SLU7 SMAD1 SMAD4 SMARCA1 SMARCD3 SMC1B SMS SMYD2 SNAP91 SNAPC2 SNX30 SOHLH1 SOX30 SPA17 SPAG6 SPATA33 SPATS2L SPCS1 SPIN1 SPO11 SPOCD1 SPR SPRY2 SPTAN1 SPTBN2 SRSF12 SSBP2 SSBP3 SSX2IP STAG3 STARD10 STAT1 STIM2 STK17B STK24 STK31 STK32B STPG1 STRN4 STX8 SUPT20H SUPT5H SURF2 SWT1 SYCE3 SYCP2 SYCP2L SYNE1 SYNGR3 SYNJ1 SYPL1 SYTL3 TADA3 TAF2 TAF4B TAF7L TAGLN2 TANC2 TANK TASOR2 TBC1D12 TBC1D22B TBC1D4 TBL1XR1 TBPL1 TBX3 TCEAL4 TCF3 TCF4 TCF7 TCF7L1 TCF7L2 TCP11 TDRD1 TDRD5 TDRD6 TEAD1 TESC TEX101 TEX12 TEX15 TFAP2A TFDP2 TFDP3 THAP1 THBS4 THRA THYN1 TJP1 TKTL1 TLE4 TLE5 TLK1 TMCO1 TMEM216 TMEM39B TMEM42 TMEM80 TMSB15A TMSB15B TNRC6B TOB1 TOM1L2 TOMM34 TOP1MT TOPAZ1 TP53TG3D TP63 TPTE TRAF3 TRIM29 TRIM36 TRMT10A TRPS1 TSACC TSC2 TSC22D1 TSPAN12 TSPAN15 TSPAN3 TSPAN33 TSPYL2 TSPYL5 TSPYL6 TTC3 TTLL1 TUBA3C TUBA3E TUBGCP3 TWIST1 TXNIP UAP1 UBE2E2 UBE2E3 UBE2L6 UBLCP1 UBXN6 UROS USE1 USO1 USP11 USP2 USP3 USP31 USP42 USP9X UTS2B UXS1 VAMP2 VAMP5 VAV3 VCX VCX2 VCX3A VCX3B VGLL4 VPS13C VPS26A VWF WASF1 WASF3 WDR45B WFDC2 WIPF3 XPNPEP1 XPOT YBX3 YPEL3 YPEL5 YY2 ZBTB11 ZBTB16 ZBTB18 ZBTB20 ZBTB33 ZBTB38 ZBTB43 ZCCHC10 ZCCHC14 ZCCHC2 ZCWPW1 ZDBF2 ZFAND2A ZFAND3 ZFAND5 ZFP36L1 ZFR2 ZFYVE16 ZGLP1 ZMYM2 ZMYND11 ZNF236 ZNF25 ZNF267 ZNF280B ZNF280C ZNF410 ZNF507 ZNF516 ZNF518A ZNF521 ZNF592 ZNF652 ZNF800 ZNF827 ZNF830 ZSCAN9

Column: 42003_2022_4093_MOESM3_ESM.csv--Zhang2019_Sertoli_cell
Caption: efforts, we performed DE analysis on the eight public scRNA-seq datasets presented in Table **1**  Supplementary Data 1
Genes (443): A2ML1 ABCC5 ABRACL ACSL4 ACSS1 ACYP2 ADGRG1 ALDH1A1 AMH AMHR2 AMIGO2 ANG ANKH ANKRD18A ANKRD6 AP1G1 APOA1 APOBEC3G ARAP2 ARHGAP18 ARHGEF10 ARNT2 ASS1 ASTN2 ATP11A ATP1A1 ATP1B1 ATP2B4 AXL B3GNT2 BAG2 BBX BCAT2 BEX1 BEX2 BEX4 BEX5 BLOC1S1 BRICD5 BTF3L4 BTG2 C1orf115 C1orf141 C21orf91 CACNA2D3 CADM1 CAMSAP3 CAMTA1 CCDC28B CCNDBP1 CD55 CD58 CDH19 CDH2 CDK2AP2 CFI CHPF CHST3 CITED1 CKB CLCN3 CLDN11 CLEC18A CLEC18B CLEC4M CLU CMAS CMC4 CMTR1 CNDP2 COL2A1 COMT COPE CORO2A CPE CPNE5 CPT1A CPVL CRTC3 CSDC2 CST3 CTSA CTSV CUL1 CUL4B CXADR CXXC5 CYFIP2 CYP11A1 CYP27A1 CYRIB DAG1 DAND5 DDX24 DISP1 DMD DMRT1 DNAJB1 DNAJC15 DNM2 DPP7 DPYSL3 DRC9 DSC2 DSP DST DUSP23 DYNLL1 ECH1 EDEM2 EEIG1 ELOVL2 ENDOD1 ENTPD6 EPCAM EPHB1 ERBB3 ERBB4 ESYT1 ETNK2 F11R F8 FAM111A FATE1 FBXL20 FBXO34 FDXR FHOD3 FLNB FLYWCH2 FNTA FOXO3 FRMPD1 FRZB FSCN1 FSTL3 FZD3 G6PD GADD45G GALNT18 GAS6 GAS7 GATA5 GATA6 GATM GBP2 GDF3 GET4 GFUS GGT1 GLCCI1 GMPR GNAI1 GNG2 GNG7 GPC1 GPRC5B GRN GSE1 GSTA1 GSTA4 GSTM4 HACD1 HDIP1 HERC5 HID1 HIGD2A HK2 HLTF HMGN5 HPRT1 HR HS6ST1 HSD17B3 HSPA1A HSPA4L HUWE1 IDH3A IFI27L1 IFI6 IGF1R IKBKG IL32 IL6R ILDR2 INHA INHBB INSR IQCK ISYNA1 ITGA6 ITGB5 ITPRID2 IVNS1ABP JAM2 JUP KIAA1958 KIF21A KIF5C KLHDC8B KLHL15 KLHL23 KRT8 KTN1 LAMA1 LAMA3 LCMT1 LGR4 LIMCH1 LIMS2 LIPH LMBR1 LMBR1L LRP8 MAGEB1 MAP1B MAPRE3 MASTL MBNL2 MBOAT7 ME1 MED25 MGST2 MGST3 MID1IP1 MLF1 MMP15 MPPED2 MRPL16 MRPL23 MRPL54 MTM1 MTSS1 MVP MYEF2 MYLK3 MYO10 MYO5C MYO6 MYO9B MYOM3 NABP1 NANS NAV2 NCK2 NEDD9 NICOL1 NIPAL3 NKX3-1 NMT2 NOSTRIN NR6A1 NRIP1 NTNG2 NUDT10 NUDT11 NXF3 NXT2 NYNRIN OBSL1 OPTN OSBPL11 PABIR2 PABIR3 PACRG PCED1B PDE4DIP PDK3 PDPN PEBP1 PHF24 PHGDH PLA2G12A PLAAT3 PLCE1 PLEKHB1 PLEKHG1 PLEKHJ1 PLLP PLOD3 PLXNC1 PNCK POMC PPA1 PPIF PPM1K PPP1R12B PPP1R15A PPP1R9A PRAME PRDX1 PRDX4 PRDX6 PREX1 PRKD1 PRND PRNP PRPS2 PRPSAP1 PRUNE2 PSME4 PTBP3 PTGDS PTP4A1 PTPRE PTPRF RAB13 RAB20 RAD21 RASL12 RBBP7 RDX REEP1 REEP6 REL RELL1 RIC3 RNASE1 RNASE4 RUFY3 S100A10 SAT1 SCML2 SCN9A SCRN1 SDC4 SDK2 SEC14L1 SEMA7A SERPINA5 SERPINB1 SERPINB9 SERPINF1 SESN1 SHTN1 SLAIN1 SLC1A6 SLC25A36 SLC25A4 SLC25A5 SLC27A3 SLC27A6 SLC2A14 SLC39A14 SLC3A2 SLC41A1 SLC43A3 SLC4A2 SLC4A3 SLC4A7 SLC52A3 SLK SMARCA1 SMARCA5 SMIM1 SMOC1 SMPDL3B SMS SMYD2 SNTA1 SOX9 SPECC1 SPINT2 SPOCK2 SREK1IP1 SRGAP1 SRPK2 SS18 ST6GALNAC1 STK10 STK11IP STK24 STXBP2 SUSD3 SVIP SYNE2 SYNGR1 SYNGR2 SYT11 TACSTD2 TANC2 TAOK1 TAOK3 TCEA3 TCEAL2 TCEAL5 TECR TFF3 TGIF1 THEMIS2 TINAGL1 TJP1 TLCD4 TM4SF18 TMC5 TMEM123 TMEM176A TMEM176B TMEM181 TMEM41A TMEM97 TMX4 TNNI3 TOX TP53INP1 TPST2 TRAPPC5 TRIM16 TRIM37 TRIM47 TRIM50 TRIM55 TRPC5OS TSLIG3A TSPAN13 TSPAN7 TSPYL2 TSTD1 TTC8 TTYH1 TUBA1A TUBB4B TXNDC17 UCHL1 UNC80 USP13 USP2 VCL VPS35 VWA5A WIPF3 WNT6 WT1 WWP1 YPEL2 ZBTB20 ZFAND5 ZFP91 ZMYM3 ZNF280B ZNF708 ZSWIM5 ZYX

Column: 42003_2022_4093_MOESM3_ESM.csv--Zhang2019_Leydig_precursor_cell
Caption: efforts, we performed DE analysis on the eight public scRNA-seq datasets presented in Table **1**  Supplementary Data 1
Genes (217): ABCA10 ABLIM1 ADAMTS1 ADD3 AK1 ALDH1A3 ANGPT2 ANGPTL1 ARHGAP28 ARX BCHE BGN BICC1 C1QTNF7 C1R C1S C7 CALD1 CALU CCDC102B CCND3 CDC42EP1 CDH11 CERCAM CFH CHSY1 CLEC11A CNN3 COL14A1 COL15A1 COL1A1 COL3A1 COL4A5 COL5A1 COL5A2 COL6A1 COL6A2 COLEC11 CPXM1 CRABP2 CRISPLD2 CRTAP CTSC CXCL12 CYBRD1 CYP1B1 DCN DLC1 DLK1 EBF1 EDNRA EDNRB EEF1A1 EEF1G EFEMP2 EGFLAM EHD2 ELN EMP2 ENC1 ENG F10 FAM114A1 FBLIM1 FBN1 FBN2 FBXO17 FCGRT FKBP7 FLRT2 FSTL1 FSTL5 FXYD1 FXYD6 GCSH GLT8D2 GOLIM4 GPC3 GSTM2 GSTM5 GULP1 HIF3A HNRNPA1 HOXD8 HSPB6 HTRA3 IFI16 IGF1 IGFBP4 IGFBP5 INHBA INSIG1 ISLR ITGA11 ITM2C KANK2 KDELR2 LAMA2 LHFPL2 LHX9 LIFR LITAF LOXL2 LRRC17 LRRN3 LSAMP LTBP4 MATN2 MCTP2 MDK MEST MFAP2 MFAP4 MMP2 MRC2 MSC MXRA8 MYADM NDRG2 NEFL NEGR1 NID1 NLGN1 NPM1 NR2F2 NRK NRP1 OGN OLFML1 OLFML3 OSR1 OSR2 PCDH18 PCDH9 PDE5A PDGFRA PDGFRB PHLDA1 PKDCC PLA2G5 PLAC1 PLAC9 PLAGL1 PLIN2 PLOD1 PMP22 POSTN PPFIA2 PPP1R12A PTCH1 PTCH2 PXDN RAB34 RARRES2 RBFOX2 RBMS3 RCN1 RCN3 RIMS2 RND3 RNF24 RPL10 RPL10A RPL12 RPL13 RPL13A RPL15 RPL18A RPL22 RPL23 RPL24 RPL31 RPL34 RPL5 RPL6 RPL7 RPL8 RPL9 RPLP0 RPS12 RPS18 RPS19 RPS23 RPS24 RPS27A RPS3A RPS5 RPS6 RPS7 SCG5 SCN2A SEMA5A SERPINE2 SERPINH1 SMOC2 SNAI2 SPARCL1 SPATS2L SRPX SSBP2 STC1 SULF1 SYT1 TCF21 TFPI THY1 TIMP3 TMEM98 TMSB4X TPM1 TPM2 TSC22D3 TSHZ2 VIM WNT5A ZFP36L1 ZFP36L2
